Paper: PMC8474259
Source: Rummagene, which extracts columns of genes from supplementary tables. Genes are given as human symbols even where the study used another organism, and not in the table's order.

Column: mmc1.docx-1-Gene
Caption: Supplementary Appendix
Genes (6): AXL, CDCP1, MET, PTPN11, STAT3, YAP1
